Gene lists read by software from the paper's tables and supplementary files (Rummagene). Names were converted to human gene symbols, whatever the organism studied; row order is not kept.

Genes (12): ERAP1, FUT2, HLA-A, HLA-C, IFNGR1, IL10, IRF8, KLRC4, LACC1, RIPK2, STAT4, TFCP2L1
Column: fmed-08-625710.nxml--Reported_gene
Caption: In **2**  Genetic susceptibility loci associated with Behçet's disease at GWAS level of significance (p < 5 × 10−8)IL12RB2, IL23RIL10IL1A, IL1BTFCP2L1STAT4CCR1, CCR3IL12A-AS1, IL12AERAP1HLA-AHLA-B, MICAHLA-CIFNGR1RIPK2Intergenic LNCAROD/DKK1ADO, EGR2Intergenic JRKL/ CNTN5KLRC4LACC1IRF8FUT2Intergenic CEBPB/PTPN1

Paper: PMC7907152
